Paper: PMC11280227
Gene lists read by software from the paper's tables and supplementary files (Rummagene). Names were converted to human gene symbols, whatever the organism studied; row order is not kept.

Column: pone.0306431.s001.docx-0-Gene
Genes (13): GADD45B GABARAPL2 APOE TGFB1 HSPB1 NFKBIB FASN HRAS LRPAP1 RPS6KB2 JUN ARHGDIA PLCB1

Column: pone.0306431.s004.docx-0-Gene_symbol; pone.0306431.s005.docx-0-Gene_symbol
Genes (15): PDE4D DHCR7 GPX3 ADAMTSL5 S100A2 SEPTIN5 SEMA4C FASN STMN1 WTIP BRICD5 TCEA3 CD8B ASCL1 CTSW

Column: pone.0306431.s009.xlsx-Table_S9-external_gene_name
Genes (96): PSMB1 EEA1 CD8B COX5B CHMP2A NDUFV2 CXCR6 SGPL1 VSIG4 PNPT1 LBP HOGA1 NDUFV3 DHX8 NAT10 NDUFB6 DHCR7 KLB RPS3 RPN1 TUBA1C GLE1 ALG1 SH2D1A RPS5 MRPL24 MRPL11 PXMP2 CASP3 CTSH MRPL27 SH2D2A SEPTIN5 HMBS RAB11FIP5 AP4B1 ZNF84 HADHA CSNK2A1 COX14 HDAC3 ATP5MG TUBB2A C1QC CTSW MARCHF6 PDIA6 ITPA RPL23A PLAAT3 LGMN SF3B5 FASN DPM3 ABCB4 UBB GNL2 WTIP CYP51A1 SEMA4C RAE1 FMO4 LAT STMN1 PRNP ALG14 GPX3 RANBP1 GLB1 C1QB SIGMAR1 MMACHC VPS33A ABCC2 TUBA1B ONECUT1 CRNKL1 NOB1 PDE4D SKAP1 ADA HCST MAN1A2 PSMD6 RBX1 RPN2 RPS16 COX5A SPCS3 POLR2F MPC1 ALDH18A1 XRCC3 EIF2B5 PLOD1 PYCARD
